Source: Rummagene, which extracts columns of genes from supplementary tables. Genes are given as human symbols even where the study used another organism, and not in the table's order.

Genes (33): ACO2 ALDOC ARPC5L BASP1 CALR CNRIP1 COX5A CRYM DLAT DPYSL2 ENO1 ENO2 GAP43 GAPDH HINT1 HPRT1 MDH1 MTPN NECAP1 NME2 PFN2 PRDX6 PURA QDPR SH3BGRL3 SNCA SNCB SYN2 TKT TUBA1A UBE2V1 UPP1 UQCRFS1
Column: v1.xml-Table_2-Up_Down

Paper: PMC3325362
